Paper: PMC9999506
Gene lists read by software from the paper's tables and supplementary files (Rummagene). Names were converted to human gene symbols, whatever the organism studied; row order is not kept.

Column: 41065_2023_274_MOESM1_ESM.docx-2-gene
Genes (30): ACAT1, ADD1, AHCYL2, AJUBA, CBX8, CHGA, DDX31, DKC1, EIF4E3, EPB41L3, EPOP, HADHB, MAMDC2, MMP7, MRPL35, MTHFD1L, NAP1L2, NDRG2, NKRF, PACSIN2, PDCD4, PUS7, QTGAL, RAP1A, RBM28, SLC39A10, TOMM34, TRIP13, XPO5, ZC3HAV1L

Column: 41065_2023_274_MOESM1_ESM.docx-3-Blue
Genes (113): A1CF, ACKR3, AKAP12, ANXA6, APBB1IP, APOBEC3C, APOBEC3D, ARHGEF17, ATP2B4, AXDND1, BASP1, C1orf162, CALD1, CASQ2, CAV1, CBX6, CDR2L, CHI3L1, CHST15, CLMP, CLU, CNN1, COL14A1, COL3A1, COLEC12, CORO1A, CRYAB, CSPG4, CSRP1, CTSO, DCN, DDX60, DDX60L, EPB41L3, EVL, FADS1, FADS2, FHL1, FKBP10, FLNA, FMNL1, FSCN1, GADD45B, GBP2, GPC1, GPC6, HADH, IFI35, IFIT1, IFIT2, ISG20, KCTD12, L1CAM, LAMA2, LDOC1, MAP1A, MAP1B, MAP4K4, MCAM, MS4A7, MSN, MXRA7, MYADM, NR3C1, NRP1, OAS3, OASL, OGN, PAH, PALLD, PARP12, PDE3A, PECAM1, PLEK, PLEKHO1, PLIN4, PLXDC2, PNRC1, PPARG, PPARGC1A, PSAP, QKI, RAB34, RBPMS2, RDX, RERG, RIGI, RNASE1, RNASE6, RNF144A, RTL8B, S100A9, S100B, SAMHD1, SAMSN1, SERPINH1, SLC27A2, SLFN11, SNRPN, SORBS1, SPI1, STOM, SUSD2, TAGLN, TDRD5, THEMIS2, TIPE2, TNS1, TSEN2, TXNIP, VIM, ZCCHC24, ZNF385A

Column: 41065_2023_274_MOESM1_ESM.docx-3-Pink
Genes (37): AEN, APOBEC3C, APOBEC3D, ARGLU1, ARHGEF17, CKAP2, CPAP, EEF1AKMT1, EXOSC8, GAPDH, GPALPP1, GTF3A, HEXIM1, HK2, HSPH1, IPO5, LPCAT1, MMP7, MTRF1, NUFIP1, OBI1, PAN3, PCID2, PIWIL4, PKM, PROSER1, RBM26, RETSAT, RFC3, SEMA4B, SLC9A7, SNTB1, TARBP1, TFDP1, TIPE2, UPF3A, XPO4

Column: 41065_2023_274_MOESM1_ESM.docx-3-Yellow
Genes (72): ABCC2, ADNP, AHCY, ALDH3A2, ALDH6A1, ANG, AURKA, CA12, CAPN13, CD44, CD55, CIRBP, CNDP2, CSE1L, CTNNBL1, DDX27, DMKN, DNMT3B, EIF2S2, EIF4E3, EIF6, ERFE, ERN2, ETFA, EZR, FARP1, FOXP1, GAS2, GDA, GNE, HENMT1, HM13, HOXB6, KHDRBS3, LGALS3, LSM14B, MANF, MAPRE1, MEX3A, MTG2, NECTIN4, NELFCD, PAPSS2, PIGU, PLA2G4A, PLEKHB1, PROM2, PRPF6, PSMA7, PTK7, RAE1, RBM39, RPL22L1, RPL36AL, RPN2, RPS21, S100A14, SDC4, SEMG1, SERPINB5, SIDT1, SLC5A6, SLC7A2, ST6GALNAC1, STAU1, TCN1, TM9SF4, TOMM34, TPX2, WDR77, YBEY, ZMYND8

Column: 41065_2023_274_MOESM1_ESM.docx-3-Green
Genes (44): ACSF2, ASPM, ATAD2, BUB1B, CCNB1, CDC6, CDCA2, CDK1, CENPF, CENPU, DEPDC1B, ENO1, FAM111B, GSR, GTF2E2, KIF11, KIF20B, KIF2C, MAD2L1, MAK16, MKI67, NUSAP1, PCLAF, PHF1, POLR3G, PRC1, PSRC1, PTTG1, R3HCC1, RAD51AP1, RCC1, RRM2, SKA1, SMAD7, SMC2, SMC4, TOP2A, TRIP13, TTK, UBE2T, VRK1, WBP2, WIPI1, WLS

Column: 41065_2023_274_MOESM1_ESM.docx-4-gene
Genes (50): ADPRH, AEBP1, AOC3, APBB1, ARHGEF17, ARHGEF25, ARMCX2, BGN, C1R, C1S, C3, CCDC102A, CCDC8, CCDC80, CLIP3, CNTNAP1, COL8A2, CPQ, CTSF, DEPP1, FBLN5, FBXL7, FXYD6, GLIS2, GPC1, GSR, GUCY1A1, ISLR, ITGA11, JAM3, KANK2, MAP1A, MRAS, MRC2, MSN, MYL9, NXN, PRELP, RAB3IL1, RFTN1, RTL8B, SERPING1, SHISA4, SSC5D, THBS2, TIMP2, TNFSF12, TNS1, VIM, ZNF532
